Paper: PMC7825356 (part 4 of 7)
Source: Rummagene, which extracts columns of genes from supplementary tables. Genes are given as human symbols even where the study used another organism, and not in the table's order.

Column: 8844261.f3.docx-75-JCAD
Caption: Supplementary 3 Table S2: prediction results for hsa-miR-4443  Click here for additional data file
Genes (50): DHX33 SLC25A11 MINK1 ZNF248 HAPLN1 C17orf107 PFN1 MTPAP CREM ZNF33B ZEB1 PARD3 USP6 GJD4 CCNY SCIMP ZNF487 HNRNPF KIF1C TMEM167A SLC52A1 NRP1 VCAN ZNF594 ZFP3 VMO1 RPAIN RASGEF1A CUL2 EDIL3 INCA1 FXYD4 BMS1 ARHGAP12 RABEP1 EPC1 FZD8 ZNF438 ZNF33A PLD2 RPS23 MAP3K8 SPAG7 RET NUP88 CCDC7 CAMTA2 RNF167 ZNF232 ZNF37A

Column: 8844261.f3.docx-76-MAGI3
Caption: Supplementary 3 Table S2: prediction results for hsa-miR-4443  Click here for additional data file
Genes (52): C2orf72 PTCHD1 ZNF780A COBLL1 WIPI2 RAB11FIP1 RRM1 TUBGCP2 POLI KLHL18 CHD7 RHOH RFT1 KIF5B ZNF607 MARCHF3 VPS37A ATP2B2 INTS8 HNRNPD SMARCA5 PACS2 C22orf39 OGFOD1 UBE2I H2AC11 LNPEP FAM241A CTSS ECHDC3 DVL3 ORMDL1 MRPL3 TSKU CIMAP3 SARDH PLCG2 SHB SNAP47 TMEM8B CCDC171 ADHFE1 PDK1 TUSC2 SMIM1 TRIM11 ZNF736 LRIG3 SHOC2 CLCC1 ENSA ALDH7A1

Column: 8844261.f3.docx-76-RASA1
Caption: Supplementary 3 Table S2: prediction results for hsa-miR-4443  Click here for additional data file
Genes (52): CELSR1 MCTP1 SELENOO PKDREJ MEF2C GRAMD4 MAPK12 TYMP TAFA5 DENND6B TBC1D22A CDPF1 ADM2 ARB2A MOV10L1 TTC38 BRD1 KLHDC7B ADGRV1 HDAC10 ALG12 MLC1 WNT7B LMF2 POU5F2 ARRDC3 MBLAC2 TTLL8 GTSE1 NR2F1 ARSK PPP6R2 TRMU SCO2 PIM3 MIOX TUBGCP6 PLXNB2 SBF1 ZBED4 PPARA POLR3G ATXN10 RIBC2 IL17REL TRABD CRELD2 CCNH UPK3A SIRAL2 LYSMD3 MAPK11

Column: 8844261.f3.docx-77-NRDE2
Caption: Supplementary 3 Table S2: prediction results for hsa-miR-4443  Click here for additional data file
Genes (50): NUP85 RNF126 GRSF1 NTMT1 LMOD1 PITPNC1 MTHFD1 S100B S100A9 ZNF786 UBA6 WDFY2 SLC25A11 DPY19L1 DNAJC10 FIG4 SOD2 PARL TIGAR FAM216A RBP4 MED16 IFT38 CDC73 UQCRB TARDBP MTMR3 SLC35F6 HSBP1 HSPA13 PLAAT3 PDLIM4 TMEM43 GNPTG NUP42 NTPCR NR2F6 DCBLD1 STAM2 WDR3 FOXN3 IDH3A NFYA RPS19 BCL10 OPTN TRMU PTCD3 CEP120 GRK5

Column: 8844261.f3.docx-77-CPT1B
Caption: Supplementary 3 Table S2: prediction results for hsa-miR-4443  Click here for additional data file
Genes (51): GYG2 WWC3 TBL1X CLCN4 MAPK8IP2 PRPS2 DHRSX ARSL ATXN3L FAM9B ARSH P2RY8 MID1 MXRA5 FRMPD4 GTPBP6 AMELX XG HCCS ARHGAP6 TMSB4X ASMTL MSL3 ARSD PUDP ARSA SLC25A6 VCX ACR CRLF2 SHOX NLGN4X STS PRKX SHROOM2 CSF2RA VCX2 RABL2B VCX3A TLR8 PPP2R3B VCX3B IL3RA PNPLA4 FAM9C GPR143 TLR7 CD99 ASMT ARSF PLCXD1

Column: 8844261.f3.docx-78-C19orf47
Caption: Supplementary 3 Table S2: prediction results for hsa-miR-4443  Click here for additional data file
Genes (52): LTF PIN1 CASTOR2 ZNF593 EIF4E HIF1A RAD50 SEC23B ACO1 FLYWCH1 SMAD2 MAMDC4 MAP4K2 RPS12 DNLZ TM4SF5 SERINC1 CEP128 DEFB105B ACOT13 SOCS7 LONP2 PTGS1 HUWE1 CD180 ZNF670 NCKAP1 TIMM10 ZNF780B SMIM14 C10orf71 ESCO1 PPIL4 DEFB105A PGLS COPS2 SCIMP HM13 ACOT2 TSC22D2 LRPAP1 LMF2 BAIAP2L1 GALNT2 TTR NSMCE2 RTN3 AGBL5 FCRL1 CEP57 ANGPT4 TRIM4

Column: 8844261.f3.docx-78-EGFL6
Caption: Supplementary 3 Table S2: prediction results for hsa-miR-4443  Click here for additional data file
Genes (52): NHS TRAPPC2 KLHL15 CTPS2 ASB9 MAP3K15 AP1S2 CA5B SH3KBP1 RS1 ADGRG2 KLHL34 VEGFD SYAP1 RAB9A BCLAF3 CLTRN TCEANC ASB11 EIF1AX ACE2 MBTPS2 ACOT9 PIR PTCHD1 MOSPD2 YY2 OFD1 MAP7D2 FANCB APOO SCML2 REPS2 PIGA CDKL5 GPM6B RAI2 GRPR BMX GEMIN8 RPS6KA3 SCML1 PPEF1 CNKSR2 PHKA2 SMS PDHA1 TXLNG BEND2 RBBP7 MAGEB17 GLRA2

Column: 8844261.f3.docx-79-WDR73
Caption: Supplementary 3 Table S2: prediction results for hsa-miR-4443  Click here for additional data file
Genes (52): THBS2 FPR1 CLEC4C RHD FXYD5 SND1 ANKRD28 COL9A2 CALML4 ADSL EEA1 KLHL23 UBE2T BEST3 MARCKS GRK6 SESN3 EPHX2 SEC14L4 CLNS1A SLFN12L HOXB2 VWA2 TACR2 LILRA2 MED14 PLAAT5 NBPF11 METTL22 HDAC2 CASK G6PC1 JCAD CD226 KARS1 SLC25A4 SF3B6 RAPGEF4 TAB3 CNTD1 PTCHD3 EIF2B2 AOPEP EPS8 ELAVL1 PAGR1 UROS NLRP9 MAGEB10 AZIN1 SAMD15 CD3D

Column: 8844261.f3.docx-79-EIF2S3
Caption: Supplementary 3 Table S2: prediction results for hsa-miR-4443  Click here for additional data file
Genes (52): GPR82 PCYT1B FAM47B OTC CASK DMD FAM47C SLCO1B3 PRRG1 RECQL XK IAPP PIK3C2G TASL GYS2 PLEKHA5 DCAF8L2 PPP4R3C TAB3 SRPX PPP1R2C IL1RAPL1 MAGEB10 MAGEB1 NR0B1 USP9X NYX PDK3 TMEM47 MID1IP1 TSPAN7 MED14 FAM47A LANCL3 DDX3X POLA1 SLCO1B1 PLCZ1 CYBB CFAP47 SYTL5 MAGEB6 MAGEB2 PDE3A ZFX AEBP2 MAGEB16 MAGEB3 CXorf38 FTHL17 ARX BCOR

Column: 8844261.f3.docx-80-COG6
Caption: Supplementary 3 Table S2: prediction results for hsa-miR-4443  Click here for additional data file
Genes (49): DCUN1D5 B3GALT6 WDR77 TLR8 BMP10 ITIH5 TSHR AKAP1 GPX5 MSH2 ZBTB14 ZBTB20 MOBP EMC1 GLYAT TIMD4 TP53TG5 DHX30 SLA CAD PMVK ANAPC11 MYO1G FBXL3 CACNG2 MELK GPR78 KDM2B WNT1 CCN4 TBL2 INO80 SHMT1 HEATR6 NHERF1 TMX1 SPIC CHST12 FHL2 SSR1 QDPR MTMR8 MAJIN STX7 KLHDC8A PYCARD ATG2A OPN1MW OPN1MW2

Column: 8844261.f3.docx-80-LDHB
Caption: Supplementary 3 Table S2: prediction results for hsa-miR-4443  Click here for additional data file
Genes (52): ABCC9 ERGIC2 C2CD5 BMAL2 PTHLH PKP2 BCAT1 ETNK1 LRRK2 IPO8 TMTC1 BHLHE41 DENND5B TM7SF3 ETFBKMT AMN1 MED21 PDZRN4 KLHL42 SYT10 FAR2 ZCRB1 RASSF8 MANSC4 TSPAN11 ABCD2 KCNJ8 ETFRF1 ST8SIA1 GXYLT1 SINHCAF OVCH1 CAPRIN2 SLC2A13 DNM1L ALG10B SSPN FGFR1OP2 CNTN1 PPFIBP1 SOX5 YAF2 RESF1 INTS13 CPNE8 BICD1 FGD4 SMCO2 YARS2 ALG10 LMNTD1 IRAG2

Column: 8844261.f3.docx-81-GRM4
Caption: Supplementary 3 Table S2: prediction results for hsa-miR-4443  Click here for additional data file
Genes (50): PNRC1 IL5RA SLC24A4 GABRB1 TMC2 DAP SELENOK DNASE1L3 SLX9 AP5Z1 SLC22A2 NDUFB5 HIRIP3 GPR65 NARS1 MKKS ABHD16B ACP6 TG DDX4 GNG11 SP140L CD1C FAM174C PFAS EFHC2 PIGP POTED SPEN MX2 LSM14B AVPI1 AQP6 USP9X MYCBP2 TLK2 RAI14 SLC30A9 TMEM115 CRLS1 MTARC1 TLCD5 BAG1 GBP6 SBF1 FDX2 RNF212B CTSO TMCO1 MYOM2

Column: 8844261.f3.docx-81-PPHLN1
Caption: Supplementary 3 Table S2: prediction results for hsa-miR-4443  Click here for additional data file
Genes (52): SLC48A1 SCAF11 NELL2 DBX2 DRC2 SLC38A1 WNT10B CCNT1 RAPGEF3 ADCY6 VDR RHEBL1 ENDOU LYLDT1 RND1 HDAC7 TUBA1A PCED1B FKBP11 CCDC184 TMEM117 IRAK4 SENP1 SLC38A4 WNT1 ADAMTS20 TUBA1B FAM186B PRKAG1 PRPF40B AMIGO2 SPMIP11 ASB8 KMT2D TUBA1C DNAJC22 SPATS2 ARID2 KCNH3 ARF3 COL2A1 RPAP3 LMBR1L DDN PFKM CACNB3 MCRS1 ANO6 TROAP PRICKLE1 SLC38A2 ZNF641

Column: 8844261.f3.docx-82-NKX2-1
Caption: Supplementary 3 Table S2: prediction results for hsa-miR-4443  Click here for additional data file
Genes (51): CHST14 DMGDH ZNF8 PIK3AP1 PRR29 BCDIN3D TGFBR2 MRPL22 HCN1 CKAP5 VCAM1 GRIN2A DOCK7 CLEC14A RCCD1 CNOT1 PDHB MLIP CDH18 ALDOA ATP12A SIGLEC5 BTN3A1 METTL24 SHC3 KY C8A DSTN APOL3 MRPL36 MSH3 C18orf32 AGAP2 CYSLTR2 NDUFA10 NKD2 RNF213 ITGA1 VIL1 EGF CAMK2N1 SP8 SH3TC2 MBD5 SF3B1 ATP5MF-PTCD1 PPIL2 IGFBP4 MRM3 HSPA14 NAALAD2

Column: 8844261.f3.docx-82-FMNL3
Caption: Supplementary 3 Table S2: prediction results for hsa-miR-4443  Click here for additional data file
Genes (52): ATF1 TMBIM6 DHX9 SMG7 NCF2 RGS18 C1orf21 NMNAT2 TSEN15 TRMT1L PRG4 LIMA1 RGS13 CDC73 ASIC1 TFCP2 ODR4 GLRX2 SWT1 NCKAP5L BRINP3 RO60 FAIM2 NIBAN1 RGS8 LARP4 SLC11A2 POU6F1 COLGALT2 SMARCD1 NPL CSRNP2 TMPRSS12 SHCBP1L EDEM3 LAMC2 UCHL5 AQP2 RGL1 DIP2B RGS21 TPR FAM186A LETMD1 TMT1A AQP6 COX14 LAMC1 BCDIN3D GPD1 IVNS1ABP HMCN1

Column: 8844261.f3.docx-83-CTC1
Caption: Supplementary 3 Table S2: prediction results for hsa-miR-4443  Click here for additional data file
Genes (51): DNAH17 HINT1 PCDHB15 FUS LGR4 FAM20A IFIT1 USP47 TP53BP2 BET1 FHL5 RSU1 FREM2 THAP8 CYB5D2 CRHR2 ADAMTS5 EBF4 LAMA4 HOPX MRPL17 ARMCX3 CCAR2 NQO2 UQCRQ SYNCRIP ARLN PDLIM3 RNF130 UBE2J1 KCNC2 TLR4 FUCA2 SC5D CRISPLD2 ASAH2B EMC3 RPS24 PRKACB AGPS KNG1 FGB RYK IFT46 PAICS DENND2D GUCY1A1 PCDHB5 ENPP5 PTPRF AKR1D1

Column: 8844261.f3.docx-83-B3GALT2
Caption: Supplementary 3 Table S2: prediction results for hsa-miR-4443  Click here for additional data file
Genes (52): PKP1 CFH INAVA CACNA1S DDX59 PPP1R12B RNPEP TMEM183A KIF21B TIMM17A ADORA1 LMOD1 CAMSAP2 ELF3 LAD1 ZBTB41 SHISA4 C1orf53 KIF14 GPR25 GPR37L1 SYT2 DENND1B ASPM ARL8A NR5A2 KCNT2 CFHR5 MYOG CFHR4 PTPN7 PPFIA4 PTPRC CRB1 NAV1 PHLDA3 IPO9 ADIPOR1 TMEM9 LHX9 CYB5R1 CFHR2 LGR6 MYBPH CSRP1 ASCL5 TNNI1 KDM5B ZNF281 TNNT2 RABIF IGFN1

Column: 8844261.f3.docx-84-NFIB
Caption: Supplementary 3 Table S2: prediction results for hsa-miR-4443  Click here for additional data file
Genes (30): TCN2 BTLA MARF1 ELMO1 TNFRSF14 LLPH EIF2A SH3BP5 FRRS1 DYRK4 PRMT7 SEC23IP FGG DENND2A INHBC GIN1 KCNK5 APOB IER5 RO60 WT1 OTC HOXA1 YAE1 ZC4H2 KLF2 PMPCB BLVRA SMTNL2 PIMREG

Column: 8844261.f3.docx-84-CHI3L1
Caption: Supplementary 3 Table S2: prediction results for hsa-miR-4443  Click here for additional data file
Genes (52): PPP1R15B BTG2 RBBP5 NUAK2 SLC26A9 CDK18 PLEKHA6 REN SRGAP2 SLC41A1 SLC60A1 RHEX MAPKAPK2 RAB7B RASSF5 MDM4 LEMD1 PM20D1 IL24 PIK3C2B IL20 ZC3H11A LRRN2 AVPR1B PIGR ETNK2 ATP2B4 IKBKE FMOD RUMY1 IL10 TMCC2 DSTYK FCMR RAB29 NFASC SOX13 OPTC YOD1 CTSE CNTN2 PRELP DYRK3 FCAMR LAX1 ELK4 ZBED6 CHIT1 TMEM81 SLC45A3 KLHDC8A C1orf116

Column: 8844261.f3.docx-85-PFKFB2
Caption: Supplementary 3 Table S2: prediction results for hsa-miR-4443  Click here for additional data file
Genes (52): CD55 ZSWIM5 CD34 MUTYH TMEM69 IRF6 KCNH1 NEK2 MMACHC GPBP1L1 PLXNA2 INTS7 PRDX1 TRAF5 POMGNT1 PIK3R3 CCDC163 RCOR3 C4BPA DTL NSUN4 HHAT RAD54L NASP LRRC41 PTCH2 CR1 UTP25 CR1L RD3 CAMK1G SERTAD4 SLC30A1 LAMB3 HECTD3 G0S2 EIF2B3 LURAP1 P3R3URF-PIK3R3 UROD LPGAT1 MAST2 CD46 KLHL27 TSPAN1 CR2 CCDC17 SYT14 TRAF3IP3 TOE1 C4BPB C1orf74

Column: 8844261.f3.docx-86-DMBX1
Caption: Supplementary 3 Table S2: prediction results for hsa-miR-4443  Click here for additional data file
Genes (51): ELAVL4 KNCN SHISAL2A RAB3B CYP4Z1 TAL1 AGBL4 MOB3C NRDC ECHDC2 OSBPL9 BTF3L4 TRABD2B YIPF1 RNF11 KTI12 GPX7 NDC1 DMRTB1 CC2D1B CPT2 CYP4A22 GLIS1 TEX38 FOXD2 SLC1A7 FAF1 MKNK1 CYP4A11 SCP2 ZYG11A LRP8 TUT4 CYP4B1 PODN CDKN2C STIL CYP4X1 ORC1 SLC5A9 PRPF38A TXNDC12 EFCAB14 CMPK1 TTC39A ATPAF1 EPS15 DMRTA2 PDZK1IP1 ZYG11B ZFYVE9

Column: 8844261.f3.docx-87-LRRC42
Caption: Supplementary 3 Table S2: prediction results for hsa-miR-4443  Click here for additional data file
Genes (52): NFIA DHCR24 SGIP1 CYB5R5 ALG6 CACHD1 C8A USP24 TTC4 CIMAP2 ROR1 L1TD1 JUN IL12RB2 IL23R MIER1 LEPR TTC22 PLPP3 FOXD3 PRKAA2 C1orf87 C8B LEPROT LDLRAD1 ANGPTL3 DNAJC6 OMA1 TMEM59 TACSTD2 SLC35D1 RAVER2 PDE4B SSBP3 FGGY EFCAB7 ACOT11 DOCK7 PATJ MROH7 FYB2 UBE2U BSND TCEANC2 AK4 KANK4 USP1 PARS2 PCSK9 JAK1 MRPL37 C1orf141

Column: 8844261.f3.docx-88-SERBP1
Caption: Supplementary 3 Table S2: prediction results for hsa-miR-4443  Click here for additional data file
Genes (51): CRYZ POLR1C NFKBIE FPGT ENPP5 MAD2L1BP CTH PTGER3 MEP1A ADGRF1 CAPN11 SRSF11 ABCC10 DEPDC1 ENPP4 DIRAS3 CLIC5 NEGR1 ANKRD13C RSPH9 SUPT3H TJAP1 MRPL14 YIPF3 AARS2 RUNX2 TNFRSF21 TDRD6 CD2AP XPO5 DLK2 ZNF318 SLC35B2 VEGFA GTPBP2 POLH TMEM151B WLS DRC5 ADGRF5 SLC22A7 TMEM63B GNG12 CDC5L CRIP3 HSP90AB1 SLC29A1 RCAN2 LRRC7 LRRIQ3 TTBK1

Column: 8844261.f3.docx-89-ADGRF2
Caption: Supplementary 3 Table S2: prediction results for hsa-miR-4443  Click here for additional data file
Genes (52): OGFRL1 BEND6 COL21A1 SMAP1 ZNF451 GSTA3 CRISP1 TFAP2B HMGCLL1 GCM1 SACK1B ELOVL5 RIMS1 COL9A1 LGSN PKHD1 CRISP3 GSTA4 MLIP BMP5 RHAG EYS EFHC1 B3GAT2 C6orf141 TRAM2 PRIM2 GSTA2 PAQR8 IL17A KHDRBS2 HCRTR2 PGK2 KLHL31 PHF3 CILK1 ADGRF4 GFRAL PTCHD4 GLYATL3 COL19A1 FBXO9 IL17F OPN5 CENPQ KIAA1586 ADGRB3 GSTA1 GCLC TINAG DST MCM3

Column: 8844261.f3.docx-90-KCNQ5
Caption: Supplementary 3 Table S2: prediction results for hsa-miR-4443  Click here for additional data file
Genes (52): GJB7 AKIRIN2 SMIM8 MEI4 SENP6 KHDC1 LCA5 DDX43 SRSF12 TPBG COL12A1 C6orf163 PNRC1 GABRR2 GABRR1 HMGN3 CD109 SNAP91 EEF1A1 MYO6 CFAP206 CYB5R4 RNGTT FILIP1 KHDC3L ORC3 ZNF292 CGA PGM3 HTR1E SH3BGRL2 PHIP PRSS35 CDC50A SNX14 MRAP2 IRAK1BP1 HTR1B RARS2 TBX18 SYNCRIP RWDD2A IMPG1 NT5E CGAS DOP1A BCKDHB TENT5A RIPPLY2 UBE3D CNR1 IBTK

Column: 8844261.f3.docx-91-RRAGD
Caption: Supplementary 3 Table S2: prediction results for hsa-miR-4443  Click here for additional data file
Genes (51): LYRM2 ADRB3 PLPP5 ADAM32 NSD3 TM2D2 USP45 ANKRD6 DDHD2 TACC1 IDO1 COQ3 MMS22L TCIM ERLIN2 POU3F2 UFL1 LSM1 ADAM18 FAXC SIM1 ADAM2 ASCC3 FUT9 CASP8AP2 FGFR1 BACH2 IDO2 EPHA7 EIF4EBP1 BAG4 GPR63 KLHL32 PLEKHA2 MANEA BRF2 RAB11FIP1 FBXL4 LIN28B MAP3K7 ADGRA2 GRIK2 PRDM13 MDN1 POPDC1 MCHR2 ZMAT4 STAR PNISR GOT1L1 LETM2

Column: 8844261.f3.docx-92-SFRP1
Caption: Supplementary 3 Table S2: prediction results for hsa-miR-4443  Click here for additional data file
Genes (52): TGS1 GINS4 PLAT MOS SOX17 XKR4 SLC20A2 PENK PPDPFL RNF170 SNAI2 LYPLA1 SPIDR ANK1 MCM4 VDAC3 THAP1 FAM110B PRKDC MRPL15 CEBPD PCMTD1 BPNT2 PLAG1 KAT6A FNTA GOLGA7 CHRNA6 IKBKB PXDNL GPAT4 ARRB1 NPBWR1 AP3M2 RB1CC1 SMIM19 RGS20 TMEM68 POMK SNTG1 SDR16C5 DKK4 CHCHD7 POTEA RPS20 RP1 ALKAL1 ATP6V1H HOOK3 CHRNB3 OPRK1 HGSNAT

Column: 8844261.f3.docx-93-RPS3
Caption: Supplementary 3 Table S2: prediction results for hsa-miR-4443  Click here for additional data file
Genes (52): THAP12 CAPN5 CCDC89 CCDC90B ANKRD42 WNT11 SERPINH1 DDIAS EMSY MOGAT2 SYTL2 THRSP NDUFC2 CCDC83 RAB38 MAP6 GDPD4 EED PRCP GVQW3 NDUFC2-KCTD14 B3GNT6 CTSC ACER3 AQP11 DGAT2 USP35 CREBZF NOX4 LRRC32 KLHL35 DLG2 MYO7A FZD4 RAB30 GRM5 ME3 RSF1 PCF11 INTS4 UVRAG TENM4 GDPD5 PRSS23 GAB2 KCTD21 PAK1 TMEM135 TSKU TYR KCTD14 CCDC81

Column: 8844261.f3.docx-94-TRIM77
Caption: Supplementary 3 Table S2: prediction results for hsa-miR-4443  Click here for additional data file
Genes (52): CASP5 DDI1 TRIM64B SESN3 TRIM49D1 CASP4 ENDOD1 SRSF8 MTNR1B TRIM64 BIRC2 TRIM49C CEP295 TRIM49 AMOTL1 MMP12 CEP126 MED17 DCUN1D5 CCDC82 MMP8 BKGD MMP20 DEUP1 BIRC3 PIWIL4 TRPC6 FAT3 YAP1 FUT4 KDM4D MMP10 CFAP300 TRIM49D2 PGR FAM76B UBTFL1 MTMR2 GPR83 MMP27 CEP57 MAML2 NAALAD2 SMCO4 PANX1 ARHGAP42 HEPHL1 DYNC2H1 ANKRD49 CNTN5 CWC15 JRKL

Column: 8844261.f3.docx-95-CASP1
Caption: Supplementary 3 Table S2: prediction results for hsa-miR-4443  Click here for additional data file
Genes (52): ALG9 PRR9 RAB39A NCAM1 CFAP68 NKAPD1 CRYAB IL18 LELP1 KBTBD3 CUL5 SPRR3 PLET1 ATM SPRR2G EXPH5 POGLUT3 CARD16 DIXDC1 SIK2 FDX1 LAYN ARHGAP20 SPRR2D C11orf52 POU2AF1 DLAT ELMOD1 MSANTD4 GRIA4 SPRR2F HOATZ PPP2R1B RDX SLC35F2 FDXACB1 TTC12 ZC3H12C CWF19L2 HSPB2 DDX10 C11orf87 SPRR2B POU2AF3 SPRR4 IVL NPAT ACAT1 POU2AF2 BCO2 PIH1D2 AASDHPPT

Column: 8844261.f3.docx-96-LOR
Caption: Supplementary 3 Table S2: prediction results for hsa-miR-4443  Click here for additional data file
Genes (52): SNAPIN GATAD2B RAB13 S100A2 MUC1 NUP210L FLAD1 LENEP SLC50A1 PGLYRP4 S100A3 S100A5 UBAP2L CHTOP LTAP1 IL6R SLC27A3 HAX1 AQP10 CHRNB2 ADAR CREB3L4 DCST2 S100A16 S100A1 S100A7 KCNN3 SLC39A1 TRIM46 THBS3 S100A12 EFNA1 INTS3 S100A7A GBA1 PGLYRP3 S100A9 PBXIP1 SHC1 ZBTB7B EFNA3 CRTC2 CKS1B S100A14 DPM3 SHE ADAM15 DENND4B MTX1 KRTCAP2 DCST1 TPM3

Column: 8844261.f3.docx-97-FAM189B
Caption: Supplementary 3 Table S2: prediction results for hsa-miR-4443  Click here for additional data file
Genes (51): KIRREL1 SLC25A44 METTL25B ETV3L FCRL1 PMF1 BGLAP ARHGEF2 SMG5 SCAMP3 PRCC RUSC1 PKLR MEX3A INSRR BCAN FCRL3 GLMP SSR2 CD5L TTC24 RHBG PAQR6 HDGF LMNA MEF2D GPATCH4 MSTO1 SYT11 ASH1L DAP3 YY1AP1 ETV3 NES GON4L PEAR1 LRRC71 SEMA4A ARHGEF11 NTRK1 SH2D2A LAMTOR2 NAXE FDPS FCRL5 IQGAP3 UBQLN4 FCRL4 CRABP2 RXFP4 RIT1

Column: 8844261.f3.docx-98-CD1D
Caption: Supplementary 3 Table S2: prediction results for hsa-miR-4443  Click here for additional data file
Genes (50): OR13A1 OR10R2 FRMPD2 SLAMF8 CD1E VSIG8 OR6N2 OR6N1 ACKR1 NPY4R SYT15 GDF2 TMEM72 CD1C FCER1A ANXA8 MAPK8 ANXA8L1 OR10X1 ZNF32 CD1B VSTM4 WASHC2C PYHIN1 LRRC18 GPRIN2 AGAP4 CRP ALOX5 OR10Z1 CFAP45 CXCL12 NPY4R2 NCOA4 OR10J4 OR6K2 CD1A AGAP9 WDFY4 CADM3 IFI16 ZNF22 OR6P1 SPTA1 ARHGAP22 FCRL6 APCS RBP3 OR10K1 OR6Y1

Column: 8844261.f3.docx-99-FAM170B
Caption: Supplementary 3 Table S2: prediction results for hsa-miR-4443  Click here for additional data file
Genes (52): CCDC6 TIMM23B WASHC2A ZNF365 VPS26A MRLN PCDH15 PBLD HNRNPH3 MYPN TMEM26 HERC4 EGR2 SUPV3L1 JMJD1C AGAP6 LRRTM3 ERCC6 RHOBTB1 CSTF2T PRKG1 CTNNA3 A1CF DDX50 ZWINT DRGX SLC16A9 SGMS1 DKK1 CABCOCO1 ARID5B ASAH2 SLC25A16 DDX21 CHAT RTKN2 ADO TFAM TET1 FAM13C TMEM273 REEP3 ANK3 KIFBP C10orf71 C10orf53 MBL2 SLC18A3 PHYHIPL OGDHL SIRT1 DNAJC12

Column: 8844261.f3.docx-100-HKDC1
Caption: Supplementary 3 Table S2: prediction results for hsa-miR-4443  Click here for additional data file
Genes (51): PCBD1 SLC29A3 MRPS16 KAT6B LRRC20 SPOCK2 EIF4EBP2 ECD CDH23 TYSND1 PRF1 COL13A1 DNAJB12 ASCC1 VSIR VCL HK1 SGPL1 SAMD8 ZSWIM8 AIFM2 TBATA SEC24C SAR1A MYOZ1 MSS51 PLAU SYNPO2L NDST2 PSAP CAMK2G NPFFR1 AP3M1 USP54 ADK AGAP5 MCU C10orf105 UNC5B MICU1 P4HA1 FAM241B DNAJC9 FAM149B1 OIT3 NEUROG3 CHST3 TSPAN15 ANAPC16 CHCHD1 ANXA7

Column: 8844261.f3.docx-101-VDAC2
Caption: Supplementary 3 Table S2: prediction results for hsa-miR-4443  Click here for additional data file
Genes (51): PLXNA4 MTPN WDR91 MEST NRF1 SLC13A4 TSGA13 UBE2H KLHDC10 AKR1B15 KLF14 CEP41 CALD1 AGBL3 PODXL FAM180A DGKI CPA4 CHRM2 STRA8 CYREN MKLN1 ZNF503 LRMDA TMEM209 AHCYL2 CNOT4 STRIP2 AKR1D1 NUP205 BPGM SVOPL TSPAN33 CPA2 KCNMA1 SMO STMP1 TNPO3 LRGUK TRIM24 IRF5 CREB3L2 COPG2 ATP6V0A4 AKR1B1 CPA5 COMTD1 TMEM140 ZC3HC1 PTN TMEM213

Column: 8844261.f3.docx-102-KIAA1549
Caption: Supplementary 3 Table S2: prediction results for hsa-miR-4443  Click here for additional data file
Genes (51): OR2A5 TAS2R39 KLRG2 ZYX OR2F1 AGK TRPV5 TCAF2 HIPK2 PRSS2 FAM131B TMEM139 RAB19 PRSS1 WEE2 LUC7L2 TBXAS1 OR6B1 TMEM178B SOFU1 TAS2R38 SLC37A3 EPHB6 UBN2 FMC1 TCAF1 NDUFB2 KEL IFT56 CTAGE6 MGAM2 FMC1-LUC7L2 SSBP1 ZC3HAV1 CLEC2L CTAGE15 MKRN1 CASP2 OR2A2 ZC3HAV1L CTAGE4 OR2A14 GSTK1 EPHA1 KDM7A PARP12 MGAM DENND2A TRPV6 DENND11 BRAF

Column: 8844261.f3.docx-103-ARHGEF35
Caption: Supplementary 3 Table S2: prediction results for hsa-miR-4443  Click here for additional data file
Genes (51): TMUB1 CTAGE8 OR2A42 LRRC61 TMEM176B GALNTL5 GBX1 ZNF777 ABCB8 TMEM176A OR2A7 ZNF398 NUB1 FASTK GIMAP1 DRC11L KRABD3 ATG9B ZNF862 PRKAG2 ZNF775 CHPF2 ACTR3B GIMAP8 TPK1 DPP6 ATP6V0E2 CNTNAP2 ZNF212 CRYGN KCNH2 REPIN1 ZNF467 KMT2C GIMAP1-GIMAP5 NOS3 HTR5A PDIA4 INSIG1 ASB10 ABCF2 ACTR3C ASIC3 AOC1 NOBOX ARHGEF5 ZNF746 SLC4A2 AGAP3 CDK5 GALNT11

Column: 8844261.f3.docx-104-RBM33
Caption: Supplementary 3 Table S2: prediction results for hsa-miR-4443  Click here for additional data file
Genes (52): HTATSF1 ADGRG4 MAP7D3 ATP11C VGLL1 SOX3 CT45A10 RTL8B ZNF449 SPANXA2 RNF32 ZNF596 SMIM10 CT55 MCF2 MOSPD1 ESYT2 MAGEC2 SMIM10L2A RTL8A PTPRN2 INTS6L UBE3C MAGEC1 ZNF75D MAGEC3 DNAJB6 F9 FHL1 SPANXD CD40LG NOM1 SMIM10L2B SPANXA1 SLITRK4 MNX1 SPANXC NCAPG2 LDOC1 MMGT1 PABIR3 HPRT1 LMBR1 PLAC1 VIPR2 OR4F21 PABIR2 SLC9A6 RTL8C FGF13 ARHGEF6 ZIC3

Column: 8844261.f3.docx-105-SPANXN1
Caption: Supplementary 3 Table S2: prediction results for hsa-miR-4443  Click here for additional data file
Genes (52): IDS GPR50 DUSP9 MTMR1 ZNF275 BCAP31 EOLA2 MAGEA10 PNCK ZNF185 MAGEA12 BGN MAGEA2B MAGEA4 CSAG3 HSFX2 CD99L2 PNMA6F VMA21 MTM1 MAMLD1 AFF2 MAGEA11 HMGB3 ABCD1 EOLA1 CSAG2 PNMA5 PRRG3 FMR1 PNMA6E MAGEA9 GABRE SLC6A8 HSFX3 CNGA2 TMEM185A MAGEA2 FMR1NB MAGEA9B ATP2B3 MAGEA6 GABRA3 CETN2 MAGEA8 PASD1 MAGEA3 HSFX1 GABRQ CSAG1 HSFX4 PNMA3

Column: 8844261.f3.docx-106-PLXNB3
Caption: Supplementary 3 Table S2: prediction results for hsa-miR-4443  Click here for additional data file
Genes (51): GAB3 OPN1MW2 SRY PDZD4 VAMP7 G6PD H2AB3 IRAK1 CTAG2 SSR4 MTCP1 ZFY CTAG1B MECP2 F8 H2AB2 SPRY3 TMEM187 CMC4 RAB39B GDI1 SRPK3 AVPR2 FAM50A OPN1MW L1CAM RPL10 NAA10 FLNA TEX28 EMD MPP1 HCFC1 TMLHE OPN1MW3 ARHGAP4 BRCC3 PLXNA3 CTAG1A ATP6AP1 IDH3G FUNDC2 SLC10A3 TKTL1 DNASE1L1 FAM3A H2AB1 OPN1LW IL9R RENBP DKC1

Column: 8844261.f3.docx-107-TGIF2LY
Caption: Supplementary 3 Table S2: prediction results for hsa-miR-4443  Click here for additional data file
Genes (52): AMELY RUNX1T1 RAD54B DECR1 TSPY10 BPY2 PDP1 DAZ1 RBM12B TSPY3 BPY2B FSBP TSPY2 DAZ2 DAZ4 CNBD1 DCAF4L2 CYP7A1 TSPY4 PRY2 PIP4P2 TMEM64 LOC389831 PLEKHF2 VIRMA PRY MMP16 TMEM67 NBN SLC26A7 KDM5D CCNE2 CIBAR1 NECAB1 TSPY1 CDH17 NDUFAF6 TRIQK DPY19L4 DAZ3 UTY BPY2C LRRC69 NLGN4Y USP9Y ESRP1 TSPY8 LOC100288966 INTS8 PCDH11Y TBL1Y UBXN2B

Column: 8844261.f3.docx-108-C8orf37
Caption: Supplementary 3 Table S2: prediction results for hsa-miR-4443  Click here for additional data file
Genes (52): ANGPT1 UBR5 EBAG9 CPQ PTDSS1 PABPC1 POP1 YWHAZ FZD6 AZIN1 NCALD ZFPM2 COX6C BAALC KLF10 DCAF13 GDF6 RGS22 FBXO43 RSPO2 STK3 NIPAL2 ODF1 ATP6V1C1 DCSTAMP RRM2B ANKRD46 CTHRC1 ERICH5 VPS13B GRHL2 LRP12 KCNS2 NUDCD1 SDC2 ENY2 EMC2 LAPTM4B ABRA DPYS SLC25A32 TMEM74 OSR2 ZNF706 PKHD1L1 UQCRB RNF19A TSPYL5 MTDH RIMS2 MATN2 OXR1

Column: 8844261.f3.docx-109-SYBU
Caption: Supplementary 3 Table S2: prediction results for hsa-miR-4443  Click here for additional data file
Genes (52): MED30 TRIB1 RAD21 C8orf76 DSCC1 CYRIB DEPTOR MYC CCN4 HHLA1 SAMD12 PHF20L1 COL14A1 WASHC5 KCNV1 AARD SACK1A SLA TYW2 DNAAF11 EIF3H SNTB1 ZHX2 EXT1 FBXO32 MTSS1 ASAP1 TBC1D31 GSDMC ATAD2 LRATD2 ENPP2 MTBP TG TRPS1 POU5F1B ADCY8 HAS2 TNFRSF11B SLC30A8 TAF2 SQLE NDRG1 ST3GAL1 ANXA13 NTAQ1 CSMD3 FER1L6 KCNQ3 OC90 EFR3A KLHL38

Column: 8844261.f3.docx-110-ZFAT
Caption: Supplementary 3 Table S2: prediction results for hsa-miR-4443  Click here for additional data file
Genes (52): THEM6 CCSER1 KCNK9 HERC3 GPR20 PYURF DENND3 ARC FAM13A PTPN13 ADGRB1 SPARCL1 SMARCAD1 GPRIN3 ABRAXAS1 FAM135B ATOH1 MEPE KLHL8 HERC6 SPP1 TSNARE1 MMRN1 LYNX1 HPSE NAP1L5 HSD17B13 PIGY SNCA PSCA ABCG2 COL22A1 ARHGAP24 AGO2 CHRAC1 LYNX1-SLURP2 SLC45A4 KHDRBS3 PTK2 NKX6-1 GPAT3 PPM1K AFF1 PKD2 TRAPPC9 GRID2 DMP1 PTP4A3 LY6K WDFY3 JRK MAPK10

Column: 8844261.f3.docx-111-PDLIM5
Caption: Supplementary 3 Table S2: prediction results for hsa-miR-4443  Click here for additional data file
Genes (52): SLC9B2 ADH1C MTTP CXXC4 PPP3CA AIMP1 AP1AR SEC24B INTS12 BANK1 DKK2 NFKB1 METAP1 DDIT4L MANBA UBE2D3 ARHGEF38 EIF4E CISD2 C4orf54 LEF1 GSTCD PLA2G12A EMCN ADH5 ELOVL6 ETNPPL CENPE UNC5C CASP6 DNAJB14 ADH6 TET2 TBCK SGMS2 STPG2 TACR3 C4orf17 TRMT10A BMPR1B CFI LAMTOR3 BDH2 LRIT3 RAP1GDS1 EGF ADH1A COL25A1 PITX2 RRH OSTC PPA2

Column: 8844261.f3.docx-112-TIFA
Caption: Supplementary 3 Table S2: prediction results for hsa-miR-4443  Click here for additional data file
Genes (52): GRB14 FABP2 ARLN UGT8 FAP PSMD14 CCNA2 G6PC2 COBLL1 NOSTRIN NEU3 B3GALT1 PRDM5 KCNH7 DPP4 ABCB11 SYNPO2 GALNT3 NDNF ZGRF1 CAMK2D SCN3A ARSJ METTL14 SCN9A SCN2A NDST3 TNIP3 SLC38A11 SLCO2B1 SCN7A DHRS9 TRAM1L1 NDST4 SLC4A10 LARP7 OR2AT4 SEC24D GCA XIRP2 XRRA1 BBS7 ANXA5 EXOSC9 SCN1A CERS6 CSRNP3 FIGN NEUROG2 QRFPR ANK2 PDE5A

Column: 8844261.f3.docx-113-LRP2
Caption: Supplementary 3 Table S2: prediction results for hsa-miR-4443  Click here for additional data file
Genes (51): UBR3 HOXD3 CYBRD1 TLK1 HOXD13 DLX1 IFT70A KLHL41 METTL5 HOXD8 HOXD9 SP5 OSBPL6 FKBP7 CHN1 PDE11A RAPGEF4 MAP3K20 CHRNA1 OLA1 HOXD10 SLC25A12 GAD1 PHOSPHO2-KLHL23 HOXD11 CIRSR SCRN3 PJVK WIPF1 FASTKD1 HOXD1 METTL8 DYNC1I2 GPR155 MYO3B GORASP2 MTX2 BBS5 DCAF17 ATF2 CFAP210 LNPK SP9 SSB NFE2L2 HNRNPA3 ATP5MC3 DLX2 HOXD12 AGPS SP3

Column: 8844261.f3.docx-114-TTN
Caption: Supplementary 3 Table S2: prediction results for hsa-miR-4443  Click here for additional data file
Genes (52): DNAJC10 ITGAV RMDN1 CPNE3 COL3A1 NOC4L CCDC141 ZSWIM2 STAT4 HIBCH GULP1 PPP1R1C MFSD6 DNAH7 ASNSD1 SLC40A1 CNGB3 OSGEPL1 TMEFF2 DUSP19 STK17B STAT1 FSIP2 NEUROD1 DDX51 NUP35 NEMP2 ZNF385B ORMDL1 ITGA4 CALCRL UBE2E3 SESTD1 MSTN ANKAR CAVIN2 WDR75 PDE1A NABP1 ASDURF CWC22 ITPRID2 WWP1 PMS1 NCKAP1 AKAP19 FAM171B SLC39A10 NAB1 MYO1B ZNF804A INPP1

Column: 8844261.f3.docx-115-GALNT9
Caption: Supplementary 3 Table S2: prediction results for hsa-miR-4443  Click here for additional data file
Genes (52): MPHOSPH8 SPATA13 ZNF26 MTIF3 IFT88 CPAP ZNF84 USP12 ZMYM2 SHISA2 GOLGA3 MRPL57 ZNF268 SACS RNF17 MIPEP AMER2 NUP58 CRYL1 GJB6 ZNF605 ANHX P2RX2 GPR12 CDK8 PSPC1 ZMYM5 XPO4 ATP8A2 SKA3 TUBA3C WASF3 ZNF140 RASL11A TPTE2 SGCG RNF6 TNFRSF19 SAP18 PABPC3 PXMP2 GJA3 FBRSL1 MTMR6 EEF1AKMT1 ZDHHC20 PARP4 ANKLE2 PGAM5 LNX2 GTF3A POLE

Column: 8844261.f3.docx-116-POLR1D
Caption: Supplementary 3 Table S2: prediction results for hsa-miR-4443  Click here for additional data file
Genes (52): N4BP2L2 UBL3 URAD RFXAP NBEA USPL1 UFM1 UBE2L5 CCNA1 KL CCDC169-SOHLH2 TRPC4 MTUS2 PDX1 HMGB1 COG6 KBTBD7 ZAR1L CSNK1A1L HSPH1 RFC3 SUPT20H FRY BRCA2 SLC46A3 EXOSC8 ELF1 SLC25A15 FREM2 FLT1 KATNAL1 PAN3 DCLK1 SPART STOML3 KBTBD6 SOHLH2 POSTN POMP CDX2 LHFPL6 SLC7A1 SERTM1 PROSER1 CCDC169 B3GLCT N4BP2L1 RXFP2 STARD13 GSX1 FOXO1 NHLRC3

Column: 8844261.f3.docx-117-MTRF1
Caption: Supplementary 3 Table S2: prediction results for hsa-miR-4443  Click here for additional data file
Genes (52): TSC22D1 PHF11 DHRS12 LPAR6 KCNRG TRIM13 RUBCNL NUFIP1 ZNF529 SIAH3 RGCC ESD FNDC3A ZC3H13 UTP14C THSD1 VWA8 EPSTI1 LACC1 ENOX1 SERP2 GPALPP1 CDADC1 LRCH1 NEK5 SLC25A30 SPRYD7 CAB39L RCBTB2 SETDB2 ZNF382 ATP7B DGKH SERPINE3 INTS6 FAM124A NUDT15 HTR2A RCBTB1 DLEU7 RNASEH2B TPT1 CCDC70 CYSLTR2 NAA16 LCP1 GTF2F2 TNFSF11 CBY2 VPS36 CPB2 AKAP11

Column: 8844261.f3.docx-118-ZNF461
Caption: Supplementary 3 Table S2: prediction results for hsa-miR-4443  Click here for additional data file
Genes (52): ZNF793 ZNF573 MAP4K1 FBXO17 PAF1 SIPA1L3 SIRT2 LRFN1 ZNF585A ZNF345 MRPS12 CAPN12 ZNF607 ZFP30 WDR87 RASGRP4 NCCRP1 IFNL3 SARS2 YIF1B SAMD4B CCER2 ACP7 ZNF569 ZNF875 ZNF527 C19orf33 ZNF540 CATSPERG ZNF571 ZNF585B DPF1 IFNL1 SYCN ZNF829 ECH1 GMFG TSLIG3C ZNF570 FBXO27 PAK4 RYR1 SPINT2 LGALS4 EIF3K SPRED3 PSMD8 ZNF850 ZNF383 ACTN4 HNRNPL KCNK6

Column: 8844261.f3.docx-119-MED29
Caption: Supplementary 3 Table S2: prediction results for hsa-miR-4443  Click here for additional data file
Genes (52): C19orf47 ZNF546 PSMC4 B9D2 PRX ITPKC ZFP36 ZNF780A LEUTX CYP2F1 PLD3 DYRK1B CEACAM4 SERTAD1 TIMM50 CEACAM7 EXOSC5 RAB4B AXL CYP2A7 EID2B SPTBN4 LGALS13 CEACAM21 BLVRB CYP2A13 DLL3 TMEM91 AKT2 PLEKHG2 ZNF780B SELENOV SERTAD3 SNRPA DMAC2 COQ8B CYP2A6 BCKDHA EGLN2 FBL CCNP NUMBL SHKBP1 CCDC97 ACTMAP CYP2B6 TGFB1 B3GNT8 MAP3K10 FCGBP HIPK4 HNRNPUL1

Column: 8844261.f3.docx-120-CEACAM5
Caption: Supplementary 3 Table S2: prediction results for hsa-miR-4443  Click here for additional data file
Genes (52): ZNF576 ZNF221 IRGC PSG11 ARHGEF1 PAFAH1B3 CADM4 PINLYP LYPD5 ZNF155 POU2F2 CEACAM3 PSG2 PSG6 ZNF283 CNFN MEGF8 ZNF526 CXCL17 DMRTC2 CEACAM1 GRIK5 XRCC1 SRRM5 GSK3A PHLDB3 RABAC1 PSG7 IRGQ ZNF574 ZNF428 TEX101 PSG1 CD79A ERF TMEM145 CD177 ZNF575 CEACAM8 LYPD3 ATP1A3 CIC SMG9 PLAUR PSG8 LYPD4 LIPE PRR19 CEACAM6 ZNF45 PSG9 PSG4

Column: 8844261.f3.docx-121-ZNF230
Caption: Supplementary 3 Table S2: prediction results for hsa-miR-4443  Click here for additional data file
Genes (52): APOC2 ZNF235 CEACAM19 CBLC SRGAP1 PVR HMGA2 APOC1 LYZ ZNF233 GRIP1 CEACAM20 ZNF224 ZNF222 CAND1 KICS2 C12orf56 ZNF223 DYRK2 WIF1 RXYLT1 TOMM40 ZNF225 ZNF229 ZNF285 CCT2 MSRB3 ZNF112 CPM LEMD3 GNS ZNF227 TBK1 ZNF234 TMBIM4 BCL3 FRS2 ZNF284 NUP107 APOE BCAM TBC1D30 PPM1H SLC35E3 YEATS4 RASSF3 AVPR1A MDM2 IRAK3 DPY19L2 ZNF226 IGSF23

Column: 8844261.f3.docx-122-LRRC10
Caption: Supplementary 3 Table S2: prediction results for hsa-miR-4443  Click here for additional data file
Genes (52): GALNT4 POC1B SLC6A15 DUSP6 THAP2 MYRFL PTPRB PAWR KITLG NTS ATP2B1 CCER1 RLIG1 NAP1L1 TBC1D15 RAB21 KERA BEST3 TMTC2 PHLDA1 TMTC3 MYF5 LGR5 POC1B-GALNT4 ACSS3 GLIPR1 TPH2 CEP290 KCNMB4 SYT1 PTPRQ PPFIA2 E2F7 LRRIQ1 KRR1 TRHDE NAV3 ZFC3H1 ZC3H11D ATXN7L3B OSBPL8 CSRP2 LIN7A KCNC2 OTOGL FAABTP MGAT4C EPYC PTPRR PPP1R12A CNOT2 RAB3IP
